Gene lists read by software from the paper's tables and supplementary files (Rummagene). Names were converted to human gene symbols, whatever the organism studied; row order is not kept.

Genes (14): IL1A, MMP9, CXCL5, IL1B, IL1R1, CXCL3, ITGAM, CXCL8, S100A9, CSF3R, LPL, RAC2, CD36, CSF1
Column: 13223_2021_Article_553.nxml--Biological_function
Caption: pollen compared with control indicated that the top 10 upstream regulators were IL1B, CSF1, CCL**2**  upstream regulators associated with inflammatory response in hNECs exposed to 25 μg/ml O3BC+ 200 μg/ml pollen vs control hNECsIL1BCSF1CCL2TLR2LPLIGF8SPP1CXCL8FCER1GIL1RN

Genes (12): PTPRC, SLC11A1, DOCK2, CD36, CD14, FES, RAC2, MILR1, IL1B, LAT2, MERTK, FCER1G
Column: 13223_2021_Article_553.nxml--q-value

Genes (9): IL1B, IL1RN, TLR2, CSF1, CXCL8, CCL2, FCER1G, LPL, SPP1
Column: 13223_2021_Article_553.nxml--Upstream_regulator

Paper: PMC8141196
